Paper: PMC3407794
Gene lists read by software from the paper's tables and supplementary files (Rummagene). Names were converted to human gene symbols, whatever the organism studied; row order is not kept.

Column: 1756-8935-5-9.pdf-10-Gene; 1756-8935-5-9.pdf-10-HGNC_ID
Genes (39): NAV1, SATB2, TSPAN9, ACTN4, SALL1, CCNP, OTX1, AOAH, BARX1, VAX1, EMP1, TRAPPC9, PRDM14, TBX15, MYC, CPEB3, HOXA9, C1orf21, SHOX2, GRIK2, SIX6, ZMYND10, TBL1XR1, ZIC4, SKOR1, H2BC3, ONECUT2, ABHD2, GATA3, IRX2, RAX, PACSIN2, NPR3, DMRTA2, PAX9, CTNND1, NXPH1, FGF12, MEIS1

Column: 1756-8935-5-9.pdf-11-PMM2; 1756-8935-5-9.pdf-11-HGNC_9115
Genes (34): PRKG1, DLGAP1, DIDO1, ZIC3, ANKRD13B, BARX1, MDN1, FOXK1, SLC23A2, ST6GALNAC1, GTF3C1, WDR72, LIMK1, RORB, RASIP1, DOT1L, STAT5A, XXYLT1, CBY3, CENPP, WWP2, KIAA1217, PTPRA, PCMT1, CALCB, NHS, SETD1A, TMEM132D, H3C3, REST, MAP1LC3B2, LYPLA1, MTAP, SLITRK1

Column: 1756-8935-5-9.pdf-12-KCNQ2; 1756-8935-5-9.pdf-12-HGNC_6296
Genes (20): ZNF423, MAP3K10, SLIT2, SLC6A2, LHX1, RHOF, LSMEM2, GDF10, POU3F3, RAPGEF5, SYT6, FAM78B, TRPA1, BAIAP3, RSPO2, MSC, GAS1, HOXA1, SEPTIN9, PTPRN2

Column: 1756-8935-5-9-S11.xls-DMRs_per_type-Additional_File_11
Caption: genes were present in each of the three groups (Figure 3C and Additional file **11**)  Additional file 11FileS1. Tables with hyper- and hypomethylated regions separated in “All tumors”, SCC and ADC subtypes. Tables show hyper- and hypomethylated regions found present in all tumors or that were either unique for SCC or ADC, separated per tumor subtype and DMR type  Click here for file
Genes (209): ZIC4, TTC7B, XXYLT1, CPT1A, CBY3, SMG1, POLDIP3, SYT6, WDR72, BABAM2, ZNF512B, DLG2, GUK1, OLA1, NHS, AFMID, PKN1, CTNND1, SYNE2, PTPRN2, AUTS2, RSPO2, METRNL, FOXN3, MELK, DMRTA2, KIAA1217, ATG16L1, EMP1, RORB, FAM178B, PACSIN2, VPS33A, USP7, ZMYND10, HLF, TRAF3, MYC, CEP72, ATP8B2, C1orf21, ONECUT2, PTPRA, MTAP, ANKRD13B, GPR137B, SLITRK1, TG, DOT1L, IFFO1, EYA2, TSPAN9, PARVB, ABHD17C, SLC16A3, FGF12, SALL1, TOGARAM1, SATB2, KRAS, SCN9A, GNB4, BAIAP3, CCDC88C, CPSF6, TRPA1, SLC6A2, NID2, LIMK1, ZNF625, CARM1, GATA3, TBC1D9B, REST, COG7, KCNQ2, SEPTIN9, IFT38, SMARCA4, FKBP1B, RAPGEF5, GAS1, IMPA2, BDH1, LARGE1, PRKG1, ABHD2, PAX9, QDPR, MAP6D1, ZC3HC1, MATN2, NKX2-4, AGAP1, UBR1, CHCHD3, SLIT2, TBCD, LSMEM2, NF2, HOXC12, TRIM61, MAP3K10, LRRK1, GOLGB1, OTX1, POLM, TRAPPC9, SETD1A, CRYL1, H2BC3, ITPK1, SCARF2, LGMN, CHMP7, ZIC3, SLC35A1, LYPLA1, CDC42EP4, TJP2, PRUNE1, ANKRD27, FOXK1, TMEM132D, STAT5A, PCMT1, GDF10, RAX, ARPC1B, DLGAP1, CPEB3, GTF3C1, MEIS1, FAM78B, PDIA3, COQ8B, CREBBP, LBH, RASIP1, NRN1, PRDM14, OR10G7, MSC, PYGB, PAK4, PMM2, RHPN2, NCOR2, GRIK2, COX7A2, CNBD2, CNTN4, H3C3, BARX1, DIDO1, SHOX2, MYO10, SSH1, TACR1, SKOR1, CALCB, EPN1, PRKACA, NXPH1, ARHGAP10, SEMA4D, WNK2, DHX37, CENPP, RHOF, DYNC1H1, IFFO2, HOXA1, GATD3, FRYL, NPR3, POU3F3, NUDT3, GRIN1, TNFRSF10A, ZNF282, ZNF423, PTPN18, TBX15, CCNP, SLC23A2, SIX6, SLC25A45, NAV1, LHX1, ABCG1, WWP2, IRX2, ACTN4, VAX1, MDN1, ST6GALNAC1, MT2A, SIMC1, TBL1XR1, DAP3, AOAH, HOXA9, PLXNB2, CATSPERG, BAIAP2L1, MAP1LC3B2, ARHGAP4, SEC14L2

Column: 1756-8935-5-9-S11.xls-DMRs_per_type-Unnamed_11
Genes (45): DMRTA2, SIX6, H2BC3, CALCB, GATA3, AGAP1, PRKACA, SLC6A2, CATSPERG, PACSIN2, SALL1, CCNP, MAP3K10, TSPAN9, FGF12, MSC, PLXNB2, MT2A, SLC35A1, POU3F3, IFFO1, ZIC4, BARX1, TRIM61, HOXA1, PRDM14, SYT6, STAT5A, OR10G7, HOXA9, NAV1, H3C3, MAP1LC3B2, GAS1, GDF10, ZNF625, TRPA1, HOXC12, LHX1, RAX, NKX2-4, SEMA4D, GRIK2, ZMYND10, RHOF

Column: 1756-8935-5-9-S11.xls-DMRs_per_type-Unnamed_12
Genes (10): OTX1, ANKRD13B, GUK1, SLC16A3, C1orf21, ATP8B2, BARX1, CBY3, MAP6D1, SIX6

Column: 1756-8935-5-9-S11.xls-DMRs_per_type-Unnamed_13
Genes (158): DHX37, ARHGAP4, TG, MEIS1, METRNL, AOAH, SATB2, DOT1L, IFT38, MATN2, SMARCA4, TBX15, NPR3, DAP3, CPT1A, TSPAN9, PTPN18, SKOR1, KRAS, ONECUT2, SIMC1, TOGARAM1, VPS33A, SYNE2, NCOR2, SLITRK1, SHOX2, GRIN1, OTX1, CPSF6, AUTS2, EMP1, PAX9, KIAA1217, ITPK1, PAK4, NHS, ARHGAP10, ZNF282, ZNF512B, PDIA3, SCN9A, RHPN2, GTF3C1, TNFRSF10A, PRKG1, TBL1XR1, CDC42EP4, FKBP1B, SCARF2, NF2, ACTN4, SETD1A, BAIAP3, FAM78B, FOXK1, FRYL, DLGAP1, SEPTIN9, ABHD2, BDH1, ABCG1, COX7A2, LYPLA1, MDN1, POLM, LARGE1, IMPA2, MYO10, ZC3HC1, TACR1, ZIC3, NRN1, TBCD, CNTN4, SLC25A45, PMM2, MTAP, CARM1, GATD3, TMEM132D, MYC, FOXN3, LSMEM2, GOLGB1, CHMP7, SMG1, ZNF423, CNBD2, UBR1, LBH, SLC23A2, QDPR, ARPC1B, ST6GALNAC1, BABAM2, EPN1, GPR137B, WNK2, LGMN, ABHD17C, TTC7B, PKN1, ATG16L1, SSH1, REST, BAIAP2L1, KCNQ2, DLG2, USP7, PTPRN2, CTNND1, PRUNE1, GNB4, TRAF3, COQ8B, POLDIP3, CRYL1, FAM178B, PTPRA, AFMID, DYNC1H1, PCMT1, PYGB, RSPO2, TJP2, DIDO1, CREBBP, LIMK1, LRRK1, NUDT3, RORB, RAPGEF5, SLIT2, CHCHD3, NXPH1, CEP72, XXYLT1, MELK, CPEB3, TBC1D9B, COG7, NID2, WDR72, CENPP, CCDC88C, SEC14L2, IRX2, ANKRD27, WWP2, HLF, OLA1, IFFO2, EYA2, RASIP1, PARVB, TRAPPC9, VAX1

Column: 1756-8935-5-9-S9.xls-ALL_14742_DMR_s-Unnamed_11
Caption: a total of 14,742 DMRs in the seven NSCLC tumor samples ( Additional file **9**)  Additional file 9TableS3. Table with all DMRs found in this study. 14472 DMRs with chromosomal coordinates, log2 ratio, position where DMR is located regarding to genes and gene identities for DMRs that are in gene areas  Click here for file
Genes (1159): GPR83, PRIMA1, SMARCC2, DUOX2, APOBEC3A, NKX2-4, IRX4, FLNC, NPY1R, ZIK1, ELANE, FGF12, TRIM58, TNS3, IRS4, FXYD1, GABBR1, ADCYAP1, IGSF9B, HSF4, PRRC2B, FLOT1, G0S2, ZNF232, NDUFS6, PABIR3, TBX22, EGFLAM, DCC, H2AJ, CARMIL2, TACC2, FOXQ1, ACADL, GSG1L, ZNF83, LHX8, MYO7A, STOM, ITPRIPL2, GHITM, PSMD2, TOX2, IZUMO1, CHCT1, OTX2, ZIC2, OR10G7, SDHAF3, LDHB, ARSH, SIRPB2, PPP2R1B, CALCB, NPAS4, FBLN2, EFNA2, ZNF382, VWA1, GAS1, TOR4A, PAX7, PADI2, TSPAN17, CCDC8, MNX1, UNC5D, NPR3, CFTR, TIMM44, FOXB2, CCNJ, ADAM10, SPEG, H1-5, B3GALNT1, GSTM1, CLVS2, GALR2, RMDN3, DLX2, AMHR2, TNFSF14, KLHDC7B, CALML4, ACOT7, ITPRIPL1, LHFPL4, SLIT3, TCF21, NAV1, KCTD11, ZMYND10, HOXA1, ACOT9, CD40, CCDC102A, VPS29, PTGER4, CELF2, MT2A, FERD3L, ELN, LRP5, EBF2, FZD10, NR2E1, ZNF415, MTA3, PARVG, TIGD7, CST3, JDP2, HAND2, ADM2, LIPG, C12orf56, TTC34, GABRG3, LRMDA, FBXO47, CAMTA2, NCOR2, NXPH1, TSLP, ZG16B, DIO1, KCNK13, PIF1, SYNE4, CILP, CD8A, GRM1, RPS4Y2, GRIN2A, PCDHB3, ANKRD33B, GUCY2D, LRRC34, PHYHIPL, ZNF229, UNC5C, CA4, TCIRG1, IFFO1, CACNB4, CA3, P2RY1, RGS7, TSPAN4, MYCN, C10orf95, WDR55, USP39, GSTT1, NPHS2, ITGA9, RAB6B, RPRM, LUC7L, SFRP1, NUDT2, MOB3A, MT1HL1, UPK3B, ATP7B, CDO1, SMIM43, SORCS3, VSTM2B, HLTF, RSPO2, SERHL2, POU3F3, GPR25, DHX58, ACTB, ADGRA1, MS4A10, FBXO10, CLDN11, H3C1, SMYD3, PSTPIP1, FAM78A, NNT, DMRT3, SDK1, STPG2, SACK1H, PPFIA1, MAMDC2, JPH4, CACNA1D, WDR91, COL24A1, PITRM1, ELK3, LMX1B, GPR143, SHLD1, ACSS3, TJP2, HCN1, IL4R, RPS19BP1, GATA2, FBXO43, TCEAL5, IFT22, ACP5, PACSIN2, PLD1, CPLANE1, PYGM, CPNE8, RELB, DNM1, CA5B, ALOX15B, RHOF, KCNN2, AKNA, SULT6B1, DACH1, IER3, TFAP2C, GREM1, LYPD1, CYP2E1, ITPKB, HOXC6, PRDM13, KIRREL2, MAGEB2, KCNA6, TBX5, PTGER1, UBE2J2, SEMA4A, SIAH3, SENP2, EGR2, OSMR, PDE4C, KCNJ12, NRROS, PI4KB, CRPPA, CLDN14, TRIM61, FOXL2, TCF24, FLT1, DNTTIP2, TNFRSF18, MAL2, KANK3, TMEM37, GSC, GNAL, XK, GNG4, SORD, GPRASP3, ZNF763, RIMS2, SHANK2, CDKN2A, CNN3, SLC16A8, PRSS53, SLC25A48, MTA2, PDE4DIP, ENC1, EDRF1, MYL7, NAALAD2, PHOX2A, CPT1C, WWC2, PROKR1, TMEM201, CAMK2N1, CWH43, WNT2, HYAL1, FAM221A, GIMAP5, ZBTB34, SLC32A1, ST6GALNAC2, TRIM66, TICRR, PRKAR1B, NAPRT, TGFBR3, CBFA2T2, DAB1, CLEC3A, RIPOR1, TBX1, EIF5A2, DLX5, TNFRSF17, TSPAN9, MAP1LC3A, FGF19, PTMA, H2AC14, AADAT, ERBB2, GHSR, CRB3, NFATC1, TTYH1, VAT1L, SLC35B1, SOX8, HTR6, KRT7, TMEM255A, TFCP2, UHRF1, SDC2, SPEF2, ADAMTS15, GH2, MESP2, INA, ULBP1, ESX1, CORO6, KCNH3, PLCB4, HOXA4, TMEFF2, PRDM14, CLIC3, FLT3, FLT4, MCHR2, ST14, IRAK3, F2RL3, MCHR1, CALN1, ANKRD61, FAM135B, SLC13A3, KIAA1614, NRSN1, ZNF665, EPHX3, NPRL3, SLC7A5, ADAMTS16, EDNRB, GALNT17, NDEL1, ZNF814, ERICH3, PDGFRA, EPSTI1, KCNH7, CD200, PITX2, VILL, GJD2, ZNF43, ADHFE1, ZNF610, ARL11, C1QL1, CFAP276, C17orf67, HOXB4, ZNF701, PRDM8, MRPL52, ABHD15, GLIPR1L1, SLC25A21, DENND3, FRMD3, RAB34, CR1, NID2, FOXC2, GAD2, ETV7, CA12, PLIN2, H4C8, PIK3AP1, SNED1, CFAP298, SPON1, ZC4H2, H2AC25, MACROH2A2, NRK, ZNF436, FCGRT, NEK6, GPC3, SLC24A4, CACNA2D3, IFI35, RAVER1, NPPC, BNC1, MAPK13, VSX1, MAG, CYP1B1, ADARB2, ASCL1, THBD, GLIS3, BARHL2, ZNF461, GABPB2, MSANTD4, CLEC14A, VWC2, COL27A1, ITGA8, ZNF582, GLDC, ADCY4, LBX2, BDNF, TLX2, CGAS, C6orf52, EPHA10, MGARP, NEUROG3, HTRA1, VIPR2, BCAR1, WSCD2, TMEM106A, ERG, MCMDC2, CUZD1, CACNB2, HECW1, EREG, SPOCK2, ODC1, ZAR1, OLIG2, DOK3, SAMD3, MELTF, NKX2-3, CNIH3, ACVRL1, C2CD2, CLDN10, H3C4, ZIC4, CADM1, HOXA7, WT1, ZNF491, LTK, DYNLT5, SYT11, CEACAM16, HOPX, CDC50B, RARRES1, AKR1B1, NPBWR1, PMP22, CACNA1B, ACOT2, IFT38, PTPRF, SLC16A11, TBX15, ALDH7A1, LRRC37B, DLK1, DNASE1L2, NFKBIZ, IQCK, WAS, MXRA7, PAX3, LFNG, HNF1B, ARHGDIB, FJX1, H2AC16, SLC7A14, CACNA1A, TFAP2E, ADGRD2, IQCN, KANK2, GFRA1, NTM, THBS2, PALM2AKAP2, IRX1, COL4A1, ZNF585B, FOXG1, XKR6, GPRASP1, SLC25A1, NTN1, TWIST1, CBLN4, DKK2, BCAT1, DERL3, WNT3A, VWDE, PLEKHB2, ADAMTSL2, ONECUT2, IL2RB, CDC73, ABO, TSPO, ZNF570, CPT1A, COL11A1, ASGR1, FAM178B, CA10, BSCL2, SPATA32, ERCC6, LMCD1, ERFE, NKX6-3, APBB1IP, TMEM187, ZNF569, GABRA5, LIN28A, USP3, ARHGEF6, DTNB, TM2D1, MINDY4, RIC3, MINAR1, EYA2, MFAP2, CCDC88C, TFAP2A, BARX1, PAX2, GIPC2, NKX2-6, LLGL2, SQLE, ZNF418, ANK1, NR2F6, EFS, KCNA1, VSX2, LRRN2, NEDD9, SRRM3, CACNG7, ASIC2, MAP3K8, CYP26B1, PHACTR2, LAT, CATSPERG, PRSS41, SFRP2, RXFP3, PAX6, LHX5, ZNF695, IFITM2, ANKRD53, EPS8L1, MFSD2B, ARHGEF17, ABTB3, SEMA6A, STAT5A, PDZRN3, GABRA2, SBNO2, TMPRSS2, MCM5, GNE, SEC11A, CFAP144, MTCL1, SLC29A1, ZNF730, TCF7L1, SOX15, DPP6, YEATS2, TXLNB, GHR, MAD1L1, AHSP, IRX2, KLF15, ALPL, USP42, DUSP9, LANCL3, PLCB1, GRM3, THEM4, C1QL2, ZNF256, PLXNA4, TRHDE, SOX14, HSPA1L, ADCYAP1R1, COQ8A, ANXA2, IRF7, BPI, H4C6, PDGFA, RASA3, ANKMY1, SV2B, GATA5, SOX3, MPEG1, EPHX2, SLITRK4, TTC22, NFAM1, ACTA1, IGF2, RTKN, HOXA10, ZNF331, CARTPT, ZNF765, PPP1R3C, MT3, CCNA1, SV2C, SLC49A3, ZNF394, DMRTA2, NDUFB7, BCL6, ZNF729, GYPC, GCAT, KCNC4, H3C3, ETS1, DDN, SLC22A16, STX1B, CLSTN2, CRX, CDH4, CCDC160, PLEKHS1, PNPLA1, LAYN, HGSNAT, SLC22A3, ISM1, ZNF440, H2AC4, CDHR3, EVX1, SLIT2, ADAMTS2, FDX2, CD38, FAM131A, ZNF584, WNK4, ZNF559, ATOH1, LHX9, HSPB8, TLX3, MSC, CCDC121, MIPEP, DEGS2, LRRC38, ZNF98, LAMA1, HOXA5, AMN1, RORB, TNFRSF10C, HOXC12, NKAIN4, ALX1, ZSCAN31, TCP11, NMRK2, SFRP4, FAAH, SEMA4D, COL14A1, GCNT2, LDAH, FAM43B, SLC44A2, TOMM5, STK11, ARAP3, ESRP2, ZSCAN18, LMO3, STAC2, FHAD1, FOXF2, SH3TC1, RTBDN, FILIP1L, HOXC10, DRC1, GDF10, LHX1, GNA15, H3C7, SLC35F3, CRYGD, DLC1, CRMP1, ZIC3, TBR1, HOXD9, PTGDR, HOXB8, TMEM35A, COL16A1, HOXA2, TRDMT1, HOXC5, SATB2, ZNF101, PCDHB11, ICAM3, ST8SIA1, CDC42EP1, SYT6, ZNF677, NSMF, TIAM1, CTNND2, SLC6A15, NRXN1, KRT18, PER1, DPY19L4, SSTR1, AFF3, CCDC181, CACNG3, NEFL, ZIC5, CHRNB4, DLEC1, ADRB3, LRP1B, POMC, MLNR, RNF41, CRHR2, LOXL3, GRIN3A, ZNF347, CFAP184, FAM131B, TREML2, APOD, CMTM3, RUNX1, ACTL10, PNCK, PACSIN3, DNAJC9, ZEB2, GSTP1, SLC50A1, PLAAT5, MORN4, TAPBPL, ABCC9, H4C4, DENND1A, DRD5, CNGA3, FLCN, FOXO3, FOXA2, SSH2, PPM1F, PLXNB2, ZCCHC12, KCNV1, PGAM2, HLF, ANKS6, MAP3K10, MCF2L, ZNF257, FEZF1, HHEX, FLI1, TMBIM1, MMP23B, GATA3, FIGLA, RYR2, FOXJ1, CD300A, C3orf62, UBXN10, SOCS3, ZNF625, EYA4, KHDC1, MSANTD3, NDRG4, GDF6, PRLHR, HOXA11, KIF26A, SUN5, TNFRSF13C, SGCE, RWDD4, LRRC10B, TRIB3, RBM8A, C5orf46, CNOT3, SOX18, STPG1, ZSCAN12, H3C11, CHAT, GRIK3, ADGB, HS3ST3A1, BMP7, TNFRSF14, DAP, ZNF805, DAND5, MYRIP, NAGS, GLTPD2, SALL1, SLC6A17, MMP2, COX8C, CEMIP, HMX3, MRPS21, PHYH, GGN, CHGA, CORO1A, COXFA4L2, ATXN7L2, MRGPRF, NRIP2, RASL10B, IL36R, ECHDC1, DAAM2, SFMBT2, ADRA1A, CYP26A1, MDFI, YLPM1, PDE8B, DNAI3, PLAUR, KCNQ5, KCMF1, PLD4, NFKBID, SGPP1, POU3F4, ZNF549, SLC35G2, HOXB7, MGAT4B, MCM6, CSNK1A1L, ZNF592, ADCY8, NOS1, C6orf132, PENK, NTRK3, SLC8B1, LRTM1, WNT7B, ZNF14, SLC25A20, GNAT1, ZFHX4, C1orf115, RAX, UCP2, WFIKKN1, TLX1, FGF14, LAMB1, ZNF638, PRKACB, AK9, TBXT, PAQR6, EN2, ME3, PGS1, RGL3, NTRK1, DYDC1, CYB5R2, MLXIPL, PRAC1, CDX2, ZNF132, ZSCAN23, POLE4, NRXN3, BMP6, CARD19, PDE4B, SHMT1, GALNT13, WNT3, PPM1B, CDT1, ENO2, DCHS2, SERPINB9, ST8SIA3, MED30, THAP11, NTSR1, RSPH9, GATA4, PEBP1, RSPH14, HTR1B, SRI, TRPA1, EPHB1, DLX1, UMODL1, CLSTN1, ARX, EPDR1, SIM1, C14orf39, KCNE1, TLCD3A, PNPLA7, ALX4, TMEM240, CMBL, SULT1A1, EDARADD, RPS4X, TEKT3, HOXA9, EPO, WNK3, ZNF671, XKR5, LXN, EVX2, ATP6V1E2, H1-4, ST8SIA5, MAPK8IP2, ATAD3B, CEBPG, SAMD12, SRD5A2, ITGA4, COL21A1, SLC34A2, ZNF433, HES2, GREB1L, ALDH1A2, CLK1, TAFA4, PLAAT4, GABRA3, PCDHB16, ZNF681, CCN5, CAVIN3, RESP18, SNCB, TAC1, NEUROG1, PRKACA, SLC35F1, HOXD12, C19orf18, PTGES3, BAHCC1, CTSB, IMPACT, GPR158, SOX17, LAMP5, ATL3, TRIML2, STX16, HOXD10, IRF4, LIMD1, TNNI3, CLEC10A, GPR157, BEST4, AGAP1, ZNF280B, IRF8, TRH, SMOC2, LRRC9, MT1E, MAP1LC3B2, PPP1R16B, CCNP, CBLN1, SLC35A1, TUBB1, FOXH1, HS6ST2, CNPY3, GAB3, ZNF483, OSR1, KCNA3, MAP4K1, DGKD, GJB2, OR9A2, JAM3, NGEF, PTF1A, SAMD14, STAT3, GDNF, PAX9, GRIK2, NMRAL1, HOXD3, MROH6, AHDC1, KCNK17, FKTN, P4HA2, TAL1, COLEC12, SCGB3A1, PROCA1, RNF19A, PLXND1, GP5, PAX1, TRPC6, SIPA1, RAET1L, CCDC125, INSM2, QPCT, SIX6, SHROOM1, MBOAT7, MTMR7, CH25H, TMEM145, CHRM2, FIBCD1, PCDHA8, EN1, GDAP1L1, ANKRD34B, SHISA3, PLCG2, CCDC13, CRIP3, CUX2, AMD1, TMTC1, NODAL, SMTN, EOMES, PRUNE2, COL23A1, CDH7, TBX2, ZNF195, MKX, PRKAB1, CDH8, KCNA4, UNC5A, TTC28, KLHDC9, OXA1L, PRKCH, FUT7, CCM2, COL2A1, ZNF560, MTARC1, MRPL37, OSCP1, PDE1C, TKTL1, ADGRG5, ZFP3, PPP1R14C, SIPA1L1, SLC6A2, CDH23, PRDM12, PCDH19, ZMYM5, FOXD4L1, PPP1R14A, HNRNPH2, TBL1X, H2BC3, ZNF667, ZNF274, LHX2, KAZALD1, LTBP2

Column: 1756-8935-5-9-S9.xls-ALL_14742_DMR_s-Unnamed_12
Genes (530): PPHLN1, ZNF444, TRPM2, PGPEP1, SPTBN2, GLI4, CEP170B, ACTL10, ZCCHC12, TTC22, MYB, HNRNPM, AGT, GATD3, AMH, STRADA, UCN2, MRPL57, DRC1, GNG4, TANGO2, DMRT1, SV2A, ADAM33, PARL, NOCT, LARS2, KCNK12, SHH, URAD, PRKAB1, SPMAP2, CHD6, LFNG, AZU1, TBR1, EVX1, TSPAN9, PPM1H, NF2, AHCTF1, NDUFA11, FOXB2, ACTG1, CBY3, ZNF638, ZNF132, KREMEN1, VTCN1, FAM43A, IL10, SLURP1, TNK2, GPRIN2, RBM38, TNXB, ATP4A, SLC47A1, GRK3, OTX1, RASGEF1A, TTC12, WDR86, IFT25, NDUFB2, WDR1, FAAP20, APOL1, LTAP1, TRPC4, CRELD1, TBX1, GPR17, CDH22, ZBED3, GGA1, MSX1, LRPPRC, SPON1, CPT1A, TRIM56, SLC35B1, C16orf46, RPRM, MSC, GUK1, PNMA8B, KSR1, PBX4, CRACDL, INPP5D, NPAS2, LINGO3, GRIN2C, MRPL24, FHL3, TBX3, OGT, PRR3, SP8, FLNC, HOXB2, WDR76, ASIP, NRSN1, FPGS, HMX2, UBE2C, SPMAP1, KCNA7, CLN5, TNRC18, SPECC1, ATP6V0E2, KREMEN2, SULT2B1, ARHGAP1, PPP1R16A, PTF1A, OBSCN, CBX2, HROB, POLE2, ZBTB45, DIDO1, KLHL10, WFS1, EHD1, CRACR2B, FEZF2, NINJ1, ARX, CLDN15, IL27, CD82, SLC15A4, CNNM3, CDCA3, NBEAL2, ICAM5, YPEL1, FEZF1, C1QL2, VPS13D, AAR2, IFNGR2, NDUFA10, IFT38, ZMYND15, GATAD2A, CRISPLD2, TMEM94, TSPAN17, SLC35D2, PRSS33, RTN4RL2, IRX1, ITPRIPL2, IL17RE, POLA2, RETSAT, SLC16A3, LCNL1, RIN1, RUBCN, CDKN2A, CCBE1, KIF19, SSH2, AKAP5, ZXDC, GALR3, VAX1, LMAN1L, NDEL1, LKAAEAR1, SOWAHD, RIBC2, TSPAN33, EGFR, APOA4, APOL3, CPXM1, BRAT1, SUFU, SLC12A5, HOXD9, SDK2, C1QL1, IRX3, CACNA2D3, ANXA4, GMPPA, DNMBP, CD22, ICOSLG, PAICS, TEX35, IFNAR2, PPRC1, SCML4, ADGRL1, POU3F1, FARP1, FGF5, SORBS3, PDXK, FANK1, NSD2, HSF4, CCDC69, SIX6, HOXA9, NKX2-3, TMEM139, HOXB13, FBP1, ATP8B2, TCF7L2, USF3, ABHD12, FAM149A, MYL3, BMERB1, FRY, HOXC11, NKX2-1, RAB1B, ZNF57, PRKCG, TMEM255B, FOXJ2, PRSS54, SKOR1, SNPH, FOLR1, CCDC87, PSME1, WASHC4, SPACA6, MCU, ZFP69, STX1B, PHLDB3, FAAH, ELL, ZIC4, C1orf21, P2RX1, PRKRIP1, METAP1D, HAND2, ADIRF, CSF3, SYNE2, UXS1, IRS4, RTN2, C2orf81, CBLN1, GRM5, PTGR1, STARD3NL, SPDYC, ZNF771, FCER2, PNLIPRP1, CCDC24, CD9, ABHD8, TBC1D31, EHD4, EVI2B, DOT1L, GNLY, NKX6-1, MSX2, GSTM3, IGFBP6, COX5B, TMEM190, TECPR2, EPS8L1, IFT52, HOXD8, CUX2, TMEM151A, BPIFB6, ZFP36L2, CDK9, EIF4EBP1, CCDC9B, SIX2, ADAM15, GCLM, GADD45G, ZCCHC2, SPATA13, HAPLN2, NECTIN1, TMEM134, BSX, MRPL58, ING4, C12orf42, BGN, BCKDHA, SLC35E1, SHOX2, MACROD1, FADD, NPR1, IRX4, KLF16, UBALD1, GNMT, CNN2, ATP11B, SPRED3, SPTB, THEMIS2, RASD2, MAP6D1, TUBA1B, IRF2BPL, DLX2, SDHAF1, GHRH, TLN2, TNFRSF8, MYOD1, TMEM129, CYP46A1, ONECUT3, DNAAF8, TXN2, ASXL1, MDH2, ZFTA, MTUS2, PSMD2, FERD3L, HOXA10, NPBWR1, H3-3B, VPS33B, ANKRD13B, MUSK, CHAD, NRTN, RNF168, TMIGD2, TRIL, TMEM11, FUT7, C8orf76, PRR15, ILF2, CCNO, DLX1, PIPOX, OLFML1, NR4A2, ADM2, RALGDS, SIX3, AMIGO1, NME5, RAD9A, LHX5, ALDH1A3, SRL, SCAF4, CCNL2, MNX1, IRX5, UQCR11, PAEP, ZFX, LBX1, TRAF4, SCNN1D, RBCK1, ABCB8, CEBPB, CCR7, XPNPEP3, CELF2, TRPM4, ADCY9, GPIHBP1, NKX2-5, ARHGAP19, ACTB, RHBDD2, ANKFY1, MXRA7, HAND1, CSTL1, WDR97, RAP1GAP, BAZ1B, LRMDA, LARGE2, AMT, ZNFX1, PHACTR4, RXFP3, USP31, ANXA2R, SPIRE1, LMTK3, LBH, NRP1, C9orf153, SUN1, CDKN1A, NOS3, RAI1, LYNX1, CYP20A1, APCDD1L, SKP2, COX6B2, BARX1, SLC25A26, BAIAP2, GGA2, CENPB, TRARG1, ADAM11, ATXN1, OS9, DLX6, JADE2, DNAJC1, CD7, FCRL2, DYRK1B, SRSF7, ANXA11, H2BC26, CACNG7, LMOD3, LETM1, FOXA2, ROBO4, INPP5B, PYCARD, RAB44, EN2, AFMID, OSTC, PRIM2, ALOX12B, PTK2B, AMIGO3, LYPD3, DPF1, ZDHHC19, EVA1B, PNPLA6, ABCC5, HIC1, OLIG1, PSMD8, ENOX1, AKT2, DAGLB, SPATA32, GAL3ST2, MYPN, FBXL8, SNX29, MPZ, DMRTA2, ASRGL1, C1QTNF6, RAI2, SLC27A1, GPRASP1, C2CD3, SDHAF4, PPP1R15A, JMJD6, ORMDL3, PSMB3, MTHFR, RHOB, ZNF320, GFER, RAB15, TK2, KRTCAP3, LMNA, SLC25A19, SH3PXD2B, CMBL, PDX1, KIFC2, MRPS12, HSD17B11, IGSF3, ZNF541, UBALD2, UQCRC2, NCCRP1, PSMB9, DNAAF9, MASP1, NR5A1, AMN, TPST1, SLC7A10, SNCG, MGST2, RALGPS1, NFU1, SIRAL2, KDM4C, PKD1L2, MICU1, TWIST1, WDR45, TRDMT1, TRIM54, CCRL2, TENT5A, LGALS8, ETNPPL

Column: 1756-8935-5-9.nxml--Unnamed_0
Caption: list of candidate DMRs and associated genes specific for NSCLC and its subtypes (Table **3**)  List of most differentially methylated genes in non-small cell carcinomaBARX homeobox 1HGNC:8623HGNC:8521HGNC:7945HGNC:3668HGNC:8139HGNC:14001HGNC:18662HGNC:10854HGNC:13908HGNC:15801HGNC:10892HGNC:4172HGNC:21326HGNC:5109HGNC:10524HGNC:14359HGNC:4580HGNC:21637HGNC:7000HGNC:12660HGNC:11594HGNC:25805HGNC:19412HGNC:7553HGNC:21640HGNC:15989HGNC:21746trafficking protein particle complex 9HGNC:18717HGNC:2515HGNC:4751HGNC:3333HGNC:29529HGNC:20693HGNC:20393HGNC:548HGNC:166HGNC:15494HGNC:8571HGNC:9115HGNC:24948HGNC:16804HGNC:4664HGNC:18302HGNC:2680HGNC:4768HGNC:26363HGNC:1438HGNC:9664HGNC:11366HGNC:6613HGNC:10973HGNC:955HGNC:7820HGNC:7413HGNC:23480HGNC:8728HGNC:29010HGNC:32933HGNC:25428HGNC:20297HGNC:10259HGNC:2905HGNC:26639HGNC:23614HGNC:12874HGNC:6737HGNC:9966HGNC:29411HGNC:34390HGNC:33278HGNC:24716HGNC:9414HGNC:26790HGNC:6296HGNC:948HGNC:6849musculinHGNC:13495HGNC:5099HGNC:7323HGNC:4165HGNC:9677HGNC:28583HGNC:9216HGNC:497HGNC:18638HGNC:11048HGNC:6593HGNC:16862HGNC:4215HGNC:26781HGNC:11086HGNC:16762HGNC:15703
Genes (92): MEIS1, NAV1, VAX1, C1orf21, GAS1, STAT5A, GATA3, MYC, FOXK1, PAX9, POU3F3, SYT6, BARX1, ZIC4, HOXA1, ZNF423, LYPLA1, SALL1, SLC23A2, DMRTA2, SATB2, MDN1, CALCB, FAM78B, RAX, SLIT2, SHOX2, MAP3K10, PACSIN2, MAP1LC3B2, RORB, RHOF, PTPRA, EMP1, TMEM132D, GTF3C1, ANKRD13B, RAPGEF5, NXPH1, OTX1, IRX2, SETD1A, SLC6A2, ONECUT2, ST6GALNAC1, NPR3, CTNND1, WWP2, WDR72, PMM2, PCMT1, CBY3, FGF12, GRIK2, RASIP1, GDF10, DOT1L, LSMEM2, RSPO2, ACTN4, PRKG1, ZMYND10, PTPRN2, SLITRK1, AOAH, LHX1, CENPP, REST, DIDO1, PRDM14, ABHD2, MTAP, CCNP, KCNQ2, TSPAN9, TBL1XR1, LIMK1, DLGAP1, H2BC3, XXYLT1, KIAA1217, CPEB3, SEPTIN9, SKOR1, H3C3, BAIAP3, ZIC3, NHS, HOXA9, SIX6, TRPA1, TBX15

Column: 1756-8935-5-9.nxml--Gene_name
Genes (93): PRKG1, C1orf21, ABHD2, BARX1, IRX2, LHX1, KIAA1217, BAIAP3, ZIC4, SIX6, CTNND1, SYT6, GDF10, LYPLA1, PRDM14, SKOR1, ONECUT2, CCNP, REST, RORB, GTF3C1, MAP1LC3B2, RSPO2, GATA3, HOXA9, RHOF, SETD1A, CALCB, GRIK2, TSPAN9, NPR3, AOAH, ZNF423, PCMT1, RASIP1, CENPP, CPEB3, LSMEM2, ST6GALNAC1, SATB2, HOXA1, NXPH1, ANKRD13B, MTAP, MDN1, SLC6A2, WDR72, H3C3, XXYLT1, DLGAP1, TBL1XR1, VAX1, MEIS1, FGF12, H2BC3, FAM78B, CBY3, KCNQ2, ZMYND10, NHS, PTPRA, MSC, SALL1, OTX1, NAV1, PTPRN2, PAX9, PACSIN2, SHOX2, DMRTA2, MYC, TBX15, GAS1, DIDO1, MAP3K10, ACTN4, PMM2, EMP1, POU3F3, SEPTIN9, DOT1L, ZIC3, RAX, TMEM132D, SLITRK1, SLC23A2, WWP2, STAT5A, RAPGEF5, LIMK1, SLIT2, FOXK1, TRPA1
